Paper: PMC5997752
Source: Rummagene, which extracts columns of genes from supplementary tables. Genes are given as human symbols even where the study used another organism, and not in the table's order.

Column: 41467_2018_4602_MOESM6_ESM.xlsx-Tabelle1-Gene
Caption: obtained data from a human genome-wide association study that provides the plasma abundance of **4**  Supplementary Data 4
Genes (28): AARS1, ANKRD46, ARMC9, CBS, DAPK1, EPAS1, FOSL2, GJA4, GLDC, HERPUD1, HSPA13, KIF3A, LTA4H, LYST, MTHFD2, NAV3, NFIL3, NPC1, PCK2, PPARD, SETX, SHMT2, SLC7A5, SPRED2, STC2, THG1L, TRIB3, TUFT1

Column: 41467_2018_4602_MOESM7_ESM.xlsx-Tabelle1-GeneSymbol
Caption: that genes of the MTHFD2 network contained several CAD-associated SNPs (Table 2, Supplementary Data **5**)  Supplementary Data 5
Genes (17): ARHGEF2, CDC42EP2, CEBPB, DDIT3, FOSL1, FOXO1, GJA4, MET, PIK3C2B, PPARD, RCOR3, SHMT2, SLC47A1, SLC7A1, SORT1, TUFT1, WASF3
